Paper: PMC8866981
Source: Rummagene, which extracts columns of genes from supplementary tables. Genes are given as human symbols even where the study used another organism, and not in the table's order.

Column: jep-13-971.nxml--Tested_Substance
Caption: activity of the tested extracts and control using MT4 cell line are summarized in **Table 3**  Cytotoxicity and Anti-HIV-1 Activities of Control Drugs and Extracts Using MT4 Cell LineMNTC(µg/mL)AZTTDFABCNVPECELCACALCCDC
Genes (6): ABCB6 ALLC ASAH1 CCL19 QPCT SRY
